Paper: PMC13752259 (part 3 of 8)
Gene lists read by software from the paper's tables and supplementary files (Rummagene). Names were converted to human gene symbols, whatever the organism studied; row order is not kept.

Column: 41467_2026_75751_MOESM3_ESM.xlsx-RG-Gene
Genes (1944): ABCA2, ABCA3, ABCA5, ABCB6, ABCB8, ABCC1, ABCG1, ABI2, ABR, ABTB2, ACAD11, ACADVL, ACAP2, ACAP3, ACAT2, ACKR3, ACLY, ACO2, ACSL3, ACTG1, ACTN4, ACVR2B, ADAMTS1, ADAMTS13, ADAMTS20, ADAMTS7, ADAMTS9, ADAR, ADCY1, ADCYAP1R1, ADD3, ADGRB3, ADGRL2, ADGRL3, ADGRV1, ADK, ADM, ADM5, ADORA2B, ADRM1, ADSS2, AEBP1, AEN, AFAP1L1, AFF1, AFF2, AGAP1, AGAP3, AGFG1, AGO2, AGPAT1, AGPAT5, AGRN, AGTPBP1, AHCYL2, AHSA1, AIG1, AK4, AKAP10, AKAP11, AKAP12, AKAP6, AKAP8L, AKT1S1, ALCAM, ALDH5A1, ALDH6A1, ALDH9A1, ALDOC, ALG2, ALMS1, AMD1, AMDHD2, AMER2, AMH, AMPD2, AMT, ANAPC2, ANAPC7, ANGPTL1, ANGPTL4, ANK2, ANK3, ANKIB1, ANKRD11, ANKRD12, ANKRD33B, ANKRD37, ANKS1B, ANKS3, ANKZF1, ANOS1, ANXA6, AP2A1, AP2B1, AP2M1, AP3D1, APBB2, APBB3, APC2, APEH, APLP2, APOE, APP, APPBP2, ARAP1, ARB2A, ARC, ARFGAP1, ARFGEF3, ARGLU1, ARHGAP29, ARHGAP35, ARHGAP39, ARHGEF10, ARHGEF12, ARHGEF26, ARHGEF37, ARHGEF4, ARK2C, ARL10, ARL16, ARL4C, ARL6IP1, ARL6IP6, ARLN, ARMCX2, ARMCX3, ARNT2, ARPIN, ARRB2, ARRDC2, ARRDC3, ARRDC4, ARV1, ASAH1, ASAP2, ASCC3, ASIC3, ASPH, ASPNAT, ATAD3B, ATF6B, ATG2B, ATG9A, ATL3, ATM, ATP13A4, ATP1A2, ATP1A3, ATP1B3, ATP2B4, ATP2C1, ATP6V0A1, ATP6V0C, ATP6V1A, ATP6V1C1, ATP6V1D, ATP6V1H, ATP9A, ATRN, ATXN2L, AUTS2, AVL9, B9D1, BAG3, BAHCC1, BAIAP2, BAMBI, BBC3, BBS1, BBS2, BCAN, BCAP31, BCAT1, BCAT2, BCCIP, BCHE, BCKDHA, BCKDHB, BCKDK, BCL2L11, BCL6, BCOR, BGN, BHLHE41, BIRC6, BLCAP, BLTP1, BLTP2, BMP2, BMP7, BMPR2, BNIP3L, BOD1L1, BPTF, BRD4, BRF1, BRINP3, BRK1, BSCL2, BST2, BTAF1, BTBD17, BTBD8, BTF3L4, BTG2, BUD23, C11orf96, C14orf132, C19orf25, C1QL2, C1QTNF4, C1QTNF6, C1S, C1orf21, C20orf204, C2orf68, C2orf72, C3orf70, C6orf120, CA11, CA12, CA2, CAB39, CABIN1, CACNA1E, CACNG7, CACTIN, CADM1, CADM2, CADM3, CADPS, CALM3, CALR, CALU, CAMSAP1, CAMTA1, CANX, CAPRIN1, CAPRIN2, CASK, CASKIN1, CASP9, CAST, CASTOR2, CBFA2T2, CBX5, CBX6, CCDC136, CCDC171, CCDC184, CCDC47, CCDC8, CCDC82, CCDC85C, CCDC88A, CCDC92, CCDC93, CCNI, CCNL1, CCNL2, CCNY, CCNYL1, CCT4, CCT6A, CD24, CD300A, CD68, CD82, CDC37, CDC42BPA, CDC42BPB, CDC73, CDH11, CDH2, CDH20, CDH8, CDK14, CDK2AP2, CDK5RAP3, CDK6, CDKL2, CDO1, CDON, CELF5, CELSR1, CENPB, CEP164, CEP250, CEP290, CERT1, CETN2, CFAP36, CFAP96, CFL1, CHCHD2, CHCHD7, CHIC2, CHLSN, CHML, CHMP1A, CHMP4B, CHORDC1, CHPF, CHRDL1, CHST2, CHST3, CHSY1, CIART, CIMAP3, CIRBP, CITED2, CKAP5, CKB, CLASP1, CLASRP, CLCN6, CLCN7, CLEC2D, CLIP1, CLIP2, CLIP3, CLK3, CLN8, CLPB, CLPTM1, CLSTN1, CLTC, CLU, CMBL, CMIP, CMTM4, CNN3, CNNM2, CNPY3, CNR1, CNTN4, CNTNAP2, COA8, COL11A1, COL18A1, COL1A1, COL5A1, COL7A1, COPA, COQ7, COQ8A, COX20, CPE, CPEB2, CPEB4, CPLANE1, CPNE2, CRAMP1, CREG1, CRELD2, CRHR2, CRMP1, CRY2, CRYAB, CRYBG3, CRYZL1, CSAD, CSF1, CSGALNACT1, CSMD2, CSNK1D, CSNK1G2, CSRP1, CST3, CSTPP1, CTBP2, CTDP1, CTDSPL2, CTH, CTNNA1, CTNNA2, CTSD, CTXN1, CUL4A, CUL4B, CUTA, CUX1, CXCL12, CXCR4, CYBC1, CYFIP2, CYP51A1, CYTH2, DAG1, DALRD3, DARS1, DBNL, DBP, DCAF16, DCAF7, DCAKD, DCLK1, DCLK2, DCTN2, DCUN1D4, DDB1, DDB2, DDIT4, DDIT4L, DDR1, DDT, DDX17, DDX27, DDX39A, DDX3Y, DDX55, DDX56, DENND11, DENND4A, DENND5A, DFFA, DGCR8, DGKD, DHCR7, DHRS13, DHRS3, DHX40, DIDO1, DIP2A, DIP2B, DIP2C, DIPK2A, DIS3, DIS3L2, DLG2, DLG4, DLGAP1, DLX2, DMAP1, DMPK, DMRT3, DMTF1, DMWD, DMXL1, DMXL2, DNAAF5, DNAH11, DNAH14, DNAJA1, DNAJA3, DNAJB1, DNAJB11, DNAJB2, DNAJB4, DNAJB9, DNAJC18, DNAJC25, DNAJC5, DNER, DNHD1, DNM1, DNMT3A, DNPEP, DOCK1, DOCK3, DOCK9, DONSON, DOT1L, DPCD, DPF3, DPP6, DPY19L1, DPYD, DPYSL2, DPYSL4, DPYSL5, DRAXIN, DROSHA, DRP2, DSEL, DST, DTNA, DUSP4, DVL2, DYM, DYNC1H1, DYNC1I2, DYNC1LI2, DYNC2I1, DYNC2LI1, DYNLL2, DYNLT2B, DYRK1B, DYRK4, DZIP3, E2F5, ECHS1, ECPAS, EDEM3, EDIL3, EDNRB, EEA1, EEF1A2, EEF2, EEPD1, EFEMP1, EFNA4, EFNB3, EGF, EGFR, EGLN1, EGLN2, EGLN3, EGR1, EGR3, EHBP1, EID3, EIF2AK1, EIF2S1, EIF2S3, EIF3A, EIF3B, EIF4A1, EIF4A3, EIF4B, EIF4EBP2, EIF5B, EIF6, ELAVL3, ELAVL4, ELFN1, ELP1, ELP3, EMC1, EMC10, EMC2, EMD, EMG1, ENAH, ENC1, ENDOV, ENO1, ENO2, EPAS1, EPB41L1, EPHA2, EPHA3, EPHA4, EPHB1, EPM2AIP1, EPN1, EPRS1, ERCC6L2, ERGIC2, ERICH1, ERO1A, ESD, ESYT2, ETFB, EVC, EVI5, EVL, EXOC1, EXOC6B, EZH1, FADS1, FADS2, FAF1, FAM107A, FAM114A1, FAM117B, FAM120AOS, FAM120B, FAM13A, FAM162A, FAM168A, FAM171A2, FAM216A, FAM219A, FAM234A, FAM50A, FAM53B, FAM53C, FARSB, FASN, FAT4, FBL, FBXL2, FBXO17, FBXO25, FBXO30, FBXO41, FBXO42, FBXW8, FCHO2, FCHSD2, FDFT1, FDXR, FEM1C, FER, FEZ1, FEZF1, FGF11, FGF13, FGFR1, FGFR3, FJX1, FKBP10, FKBP15, FLCN, FLNA, FMR1, FN1, FNBP1, FNBP1L, FNDC3A, FNTB, FOS, FOSB, FOSL2, FOXK2, FOXO1, FOXO6, FOXRED2, FRA10AC1, FRAT2, FRMD3, FRRS1L, FSD1L, FTH1, FUBP3, FUCA2, FUS, FYN, FZD1, FZD8, G6PC3, GABBR1, GABRA2, GABRB1, GABRB3, GABRE, GAD1, GAK, GAL3ST1, GALK2, GALNS, GALNT17, GALNT2, GALNT8, GALT, GAN, GANAB, GAP43, GARRE1, GAS7, GATD1, GBE1, GCA, GDAP1, GDI1, GET1, GGA1, GINM1, GIPC1, GIT1, GJA1, GLI2, GLIS3, GLUD1, GMPPB, GNAO1, GNAZ, GNB4, GNB5, GNG12, GNG2, GNG4, GNPTG, GNS, GOLGA3, GOLGB1, GOLM1, GOLM2, GOLPH3L, GOPC, GPATCH2L, GPC1, GPC5, GPC6, GPHN, GPI, GPM6B, GPR137B, GPR137C, GPR162, GPR173, GPRC5B, GPRIN1, GPT2, GPX3, GRAMD1B, GRIA1, GRIA2, GRIP2, GRK3, GRK5, GSDMB, GSTM3, GTF2A1, GTF2F1, GTF2I, GTPBP1, GTPBP6, GYS1, H1-10, H1-2, H1-4, H2AC11, H2AC6, H2BC21, H4C3, HABP4, HADHA, HADHB, HAP1, HDHD2, HDHD5, HDLBP, HECTD4, HEG1, HELZ, HEMK1, HEPACAM, HERC3, HES1, HES4, HES5, HEXA, HEXIM1, HGS, HIF3A, HILPDA, HIPK1, HIVEP2, HK1, HK2, HKDC1, HM13, HMBOX1, HMGCLL1, HMGCR, HMGCS1, HMOX1, HNRNPL, HNRNPLL, HNRNPUL2, HOMER1, HOOK3, HOPX, HPCAL4, HS2ST1, HSD17B4, HSDL1, HSDL2, HSF1, HSP90AA1, HSP90AB1, HSP90B1, HSPA13, HSPA1B, HSPA2, HSPA5, HSPA8, HSPA9, HSPD1, HSPH1, HTRA1, HYOU1, IBA57, IDH2, IDS, IDUA, IER2, IER5, IFI44L, IFIT1, IFITM10, IFNAR1, IFT22, IFT27, IFT38, IFT81, IGF1R, IGFBP2, IGFBP5, IGSF9B, IK, IL13RA2, ILDR2, IMMP2L, IMMT, IMPACT, INA, INKA2, INPP4A, INPP5K, INPPL1, INSIG2, INSR, INSYN1, INTS11, INTS3, INTU, IPO5, IQCN, IQGAP2, IQSEC1, IRS2, ISCA1, ISG15, ISLR2, ITFG1, ITGB1BP1, ITGB3BP, ITGB8, ITPKC, JADE1, JAG1, JAKMIP2, JAM2, JARID2, JMJD6, JPH4, JUN, JUNB, JUND, KAT2A, KAT2B, KAZN, KCNC4, KCNE4, KCNG1, KCNH7, KCNJ10, KCNN3, KCNQ2, KCTD12, KCTD16, KDM2B, KDM3A, KDM3B, KDM4B, KDM4C, KDM5C, KDM6B, KHDRBS3, KIAA1143, KIAA1191, KIAA1549L, KIAA1671, KIDINS220, KIF1A, KIF1B, KIF21A, KIF26A, KIF2A, KIF3A, KIF5A, KIF5C, KIFC2, KLC1, KLF12, KLF6, KLF7, KLHL21, KLHL22, KLHL23, KLHL5, KMT2A, KMT2B, KPNA4, KPNB1, KSR1, KXD1, KYAT1, L3HYPDH, LACTB2, LAMC1, LAMP1, LAMTOR1, LARS1, LASP1, LCNL1, LDHB, LDOC1, LFNG, LGALS1, LGALS3, LHFPL6, LHX2, LIAS, LIG1, LIN7A, LINGO1, LIX1, LMNA, LMO1, LMO2, LMO3, LNPK, LONP1, LOX, LPIN2, LPL, LRATD2, LRCH4, LRFN3, LRIF1, LRIG1, LRP1, LRP11, LRP2BP, LRP4, LRPAP1, LRPPRC, LRRC20, LRRC7, LRRN1, LRRTM2, LRRTM3, LRTOMT, LSAMP, LSG1, LSM14A, LSS, LTB4R, LUC7L, LY6G5B, LYPLAL1, LYSET, LZIC, LZTFL1, LZTS3, MACROD1, MAF, MAFB, MAFG, MAGED1, MAGEL2, MAGI2, MAGT1, MAML2, MAN1A1, MAN1A2, MAN1B1, MANBA, MANF, MAP1A, MAP1B, MAP2, MAP3K3, MAP3K7, MAP4, MAP6, MAP9, MAPK1, MAPK10, MAPK4, MAPK7, MAPK8IP1, MAPK8IP3, MAPRE2, MAPRE3, MARCHF1, MARCKS, MARF1, MARK2, MASP1, MAST2, MATCAP1, MBD2, MBD5, MBNL2, MBOAT2, MBOAT7, MCC, MCL1, MCRIP1, MCUB, MDGA2, MDM2, MDN1, MEA1, MED12L, MED17, MED22, MED25, MED29, MEF2C, MEGF8, MEGF9, MEST, METTL15, MFAP2, MFGE8, MGA, MGAT4A, MGAT5, MGAT5B, MGLL, MGST1, MIB2, MICA, MICALL2, MIDEAS, MIIP, MIMS1, MLC1, MLEC, MLF1, MLLT1, MLLT11, MLLT3, MLLT6, MMP14, MMP15, MN1, MNMIP1, MORC2, MOXD1, MPC1, MPDU1, MPI, MPP2, MPPED2, MPRIP, MPV17, MRC2, MRNIP, MROH1, MSH2, MSI2, MSMO1, MT3, MTCH1, MTCH2, MTCL2, MTFP1, MTG1, MTHFD1, MTMR4, MTR, MTSS1, MTURN, MVB12B, MVD, MVK, MXI1, MYADM, MYBBP1A, MYCBP2, MYDGF, MYH10, MYL6, MYO5A, MYO6, MYO9A, N4BP2, NACC2, NAGK, NANS, NAP1L4, NAPA, NARF, NBAS, NBEA, NCALD, NCAM1, NCAM2, NCAPH2, NCBP1, NCKAP1, NCKIPSD, NCS1, NDN, NDNF, NDRG1, NDRG4, NDUFA8, NDUFS1, NEBL, NECTIN1, NECTIN3, NEFL, NEFM, NEGR1, NEK4, NELL2, NEO1, NES, NEXMIF, NFATC4, NFIX, NGLY1, NICN1, NIM1K, NIN, NKIRAS2, NLGN2, NLGN4X, NLN, NMNAT2, NNAT, NOG, NOL3, NOL4, NOP56, NOTCH3, NOVA1, NOVA2, NPAS2, NPAS3, NPC1, NPDC1, NPRL2, NPRL3, NPTXR, NPY, NR1D1, NR2F1, NR2F2, NR3C1, NR3C2, NRDC, NREP, NRP2, NRXN1, NRXN2, NRXN3, NSD3, NSDHL, NSF, NSG2, NSUN6, NT5C3A, NTNG2, NTRK2, NUAK1, NUCB1, NUCLEOLIN, NUDC, NUDT3, NUMA1, NUP93, NXF1, NXN, OBSCN, OBSL1, OCIAD1, OGT, OLFM1, OLFM2, ORC3, OS9, OSBPL2, OSGIN1, OSTC, OTOF, OTUD5, P2RY11, P3H2, P4HA1, P4HB, PABPC1L, PACS1, PACS2, PAICS, PAM, PAN2, PANK3, PAQR6, PARD3, PARD3B, PATJ, PATL1, PAWR, PBX1, PCCB, PCDH10, PCDH17, PCDH18, PCDH7, PCDH8, PCDH9, PCDHA4, PCDHB2, PCDHGA12, PCDHGB6, PCDHGB7, PCED1A, PCLO, PCNT, PCNX2, PCNX3, PCSK1N, PCYT2, PDE3A, PDE4A, PDE4C, PDE4D, PDE8A, PDGFRB, PDIA3, PDIA4, PDIA6, PDK1, PDK3, PDPN, PDPR, PDS5B, PDXK, PDZD4, PDZD8, PDZRN3, PEA15, PEAK1, PEBP1, PEG10, PER1, PEX6, PFKFB3, PFKFB4, PFKP, PFN2, PGAP2, PGD, PGF, PGK1, PGRMC2, PHC1, PHC2, PHC3, PHF1, PHF10, PHF21A, PHF21B, PHF3, PHF6, PHKG1, PHKG2, PHLDA3, PHPT1, PHRF1, PHYHIPL, PI4K2B, PI4KA, PIAS2, PIBF1, PID1, PIGN, PIK3C2B, PIK3R1, PIK3R3, PIM2, PIN1, PINK1, PINX1, PIP4K2B, PITPNA, PITPNC1, PITPNM1, PITRM1, PJA1, PKIA, PKIG, PKM, PKN2, PLCXD1, PLD3, PLEC, PLEKHG5, PLK2, PLOD2, PLOD3, PLPP3, PLTP, PLXNA3, PLXND1, PMP2, PMVK, PNCK, PNMA2, PNN, PNO1, PNRC1, PODXL2, POFUT2, POFUT4, POGZ, POLH, POLI, POLR2E, POLR2L, PON2, POR, POU3F1, PPARGC1A, PPFIA4, PPFIBP2, PPIB, PPIL6, PPM1D, PPM1K, PPM1L, PPME1, PPP1R10, PPP1R12B, PPP1R12C, PPP1R13L, PPP1R14B, PPP1R14C, PPP1R16A, PPP1R3B, PPP1R3C, PPP2CB, PPP2R3B, PPP2R5B, PPP3CA, PPP3CB, PPP4R3B, PPRC1, PRAG1, PRCP, PRDM16, PRDX1, PRELID2, PREPL, PRKAA2, PRKCB, PRKDC, PRMT2, PRMT2IP, PROM1, PROX1, PRP4K, PRPF40B, PRPH, PRR12, PRRC2B, PRRC2C, PRSS53, PSAP, PSD, PSMC3, PSMD1, PSMD3, PSMF1, PSPH, PTBP3, PTCH1, PTCHD4, PTEN, PTGDS, PTGES2, PTN, PTPN13, PTPN14, PTPN23, PTPRD, PTPRF, PTPRM, PTPRN, PTPRN2, PTPRO, PTPRS, PTPRU, PTPRZ1, PTTG1IP, PTX3, PURB, PURG, PUS7, PWWP3A, PYGO1, QKI, QSOX2, R3HDM1, RAB11B, RAB11FIP3, RAB20, RAB31, RAB33A, RAB3IP, RAB8B, RABGAP1, RABGAP1L, RAD23A, RAD50, RALGAPB, RANGAP1, RAP1GDS1, RAP2A, RAPGEF1, RAPGEF2, RAPGEF6, RASA1, RASA3, RASSF1, RASSF7, RAVER1, RBAK, RBFOX2, RBM12B, RBM15B, RBM33, RBM5, RCN1, RELA, RELCH, RER1, RETREG2, REV3L, RFX2, RGS12, RGS16, RGS6, RHBDD2, RHOBTB2, RIC3, RIMBP2, RIMOC1, RLF, RMI1, RMND1, RNASET2, RNF130, RNF141, RNF150, RNF152, RNF167, RNF169, RNF24, RNF40, RNMT, RO60, RORA, RORB, RPRD1A, RRAGD, RRBP1, RRP9, RSBN1, RSPH9, RSRP1, RTN3, RUFY3, RUNDC1, RUSF1, RXRA, RYBP, S100A10, SACS, SAE1, SAFB, SAFB2, SALL2, SAMD12, SAMD4B, SAP30, SARAF, SASH1, SBF2, SC5D, SCAF1, SCAMP1, SCAMP4, SCAP, SCAPER, SCCPDH, SCD, SCD5, SCG2, SCN3A, SCN3B, SCP2, SDC3, SDK1, SDK2, SEC11A, SEC11C, SEC24B, SEC24C, SEC24D, SEC61G, SEC63, SECISBP2, SEL1L3, SELENOP, SELENOW, SEMA4B, SEMA5A, SEMA5B, SEMA6A, SEPTIN2, SEPTIN7, SERF2, SERGEF, SERPINB6, SERTAD2, SF3A2, SF3B2, SF3B3, SFMBT2, SGCE, SGIP1, SH2B1, SH3PXD2A, SH3PXD2B, SH3YL1, SHANK2, SHISA6, SHROOM2, SHTN1, SIKE1, SIL1, SIN3B, SIPA1L1, SIPA1L2, SIRAL2, SKI, SLC12A2, SLC15A2, SLC16A1, SLC16A3, SLC25A11, SLC25A28, SLC25A29, SLC2A1, SLC30A9, SLC33A1, SLC35E1, SLC35E3, SLC35F1, SLC38A10, SLC3A2, SLC44A2, SLC4A3, SLC4A4, SLC5A3, SLC60A2, SLC6A6, SLC6A8, SLC75A1, SLC7A11, SLC8A1, SLIT1, SLIT2, SLITRK2, SLITRK5, SMAP1, SMAP2, SMARCA5, SMARCC2, SMARCD3, SMC1A, SMC3, SMG1, SMTN, SNAP25, SNAP29, SNAPC1, SNAPC3, SNAPC4, SNCA, SNCAIP, SNCB, SND1, SNRNP200, SNRNP48, SNRNP70, SNRPA, SNRPN, SNX10, SNX14, SNX27, SOCS3, SOD1, SORCS1, SORCS2, SORCS3, SORL1, SOX1, SOX12, SOX2, SOX3, SOX6, SP8, SPAG16, SPAG9, SPARC, SPART, SPATA18, SPATA33, SPATS2L, SPCS1, SPECC1, SPEN, SPINT2, SPIRE1, SPOCK2, SPP1, SPRED1, SPRY1, SPTBN1, SQSTM1, SRGAP3, SRM, SRP54, SRPK2, SRRM1, SRSF3, SS18L1, SSBP2, SSBP3, SSR1, SSR2, SSR3, ST13, ST8SIA1, ST8SIA4, STARD4, STAT3, STC1, STC2, STK25, STK35, STK39, STMN1, STMN2, STRBP, STRN, STT3A, STUB1, STX2, STX4, STX5, STX7, SUGT1, SULF2, SULT1C4, SUN1, SUPT3H, SUPT5H, SURF6, SYNGAP1, SYT13, SYT4, SYT7, TACC2, TADA2B, TAF1, TAF6, TAGLN, TANC2, TAOK1, TARBP1, TAS2R4, TBC1D17, TBC1D32, TBC1D5, TBC1D9B, TBCB, TCEA2, TCEAL5, TCF25, TCP1, TCTN1, TDRP, TECR, TENM1, TENM3, TENM4, TENT4A, TET1, TFAP2C, TFPI, TFRC, TGFB2, THSD4, TIMM10B, TIMM50, TIMM9, TIMP2, TIMP3, TIPARP, TLE4, TLK1, TMEM106B, TMEM107, TMEM108, TMEM120B, TMEM144, TMEM145, TMEM14C, TMEM158, TMEM163, TMEM178B, TMEM18, TMEM185B, TMEM259, TMEM43, TMEM45A, TMEM50B, TMEM63B, TMEM65, TMEM97, TMOD2, TMSB10, TNFRSF10D, TNFRSF21, TNFRSF25, TNFSF9, TNIK, TNIP1, TNK2, TNKS, TNRC18, TNRC6A, TNRC6B, TNRC6C, TNXB, TOB2, TOGARAM1, TOLLIP, TOM1L1, TOMM20, TOMM40, TOX, TP53INP1, TPD52L2, TPGS1, TPP1, TPRG1L, TPST1, TRAP1, TRAPPC9, TRIB2, TRIM24, TRIM33, TRIM52, TRIM8, TRIO, TRIOBP, TRIP12, TRIT1, TRMT112, TRO, TRPC1, TSPAN14, TSPAN18, TSPAN2, TSPAN3, TSPYL2, TSR1, TTC13, TTC17, TTC3, TTLL5, TTYH1, TTYH3, TUBB4B, TUBGCP6, TULP4, TUSC3, TXNDC16, TXNDC17, TXNIP, TXNL4A, TXNRD1, TYMS, UBA1, UBA5, UBAP2L, UBASH3B, UBB, UBC, UBE2G2, UBE2J2, UBE2O, UBE2V1, UBE4A, UBL3, UBN1, UBR3, UBXN2B, UBXN7, UCHL1, UFL1, UFSP2, UNC119B, UNC13B, UQCRC2, URB1, USO1, USP11, USP2, USP28, USP32, USP37, USP40, USP5, USPL1, UTP23, UTP3, UTRN, UVSSA, VAMP2, VAPB, VAT1L, VCAN, VDAC1, VEGFA, VEGFB, VIM, VKORC1, VLDLR, VOPP1, VPS13A, VPS13C, VPS13D, VPS26C, VPS35L, VPS39, VPS41, VPS4A, VPS52, VPS53, VTA1, VWA5A, WARS1, WASF1, WASF2, WASF3, WASHC3, WASL, WDR13, WDR18, WDR19, WDR25, WDR27, WDR35, WDR45B, WDR54, WDR59, WDR81, WDR83OS, WDSUB1, WLS, WNK1, WNK3, WNT7A, WNT7B, WSB1, WSCD1, WWC3, WWOX, XBP1, XKR6, XPNPEP1, XPO5, XRCC1, XRCC5, YBX3, YEATS2, YIPF3, YPEL1, YWHAE, YWHAG, YWHAH, ZBTB1, ZBTB16, ZBTB25, ZBTB37, ZBTB4, ZBTB9, ZC3H12C, ZC3H14, ZC3H4, ZC3H6, ZCCHC14, ZCCHC24, ZDBF2, ZDHHC9, ZER1, ZFAND2A, ZFAND3, ZFP36L1, ZFP36L2, ZFP90, ZFTRAF1, ZFYVE21, ZKSCAN1, ZMAT1, ZMIZ1, ZMIZ2, ZMYM3, ZMYND11, ZMYND8, ZNF12, ZNF121, ZNF141, ZNF160, ZNF229, ZNF268, ZNF292, ZNF300, ZNF334, ZNF337, ZNF345, ZNF397, ZNF404, ZNF470, ZNF483, ZNF493, ZNF512, ZNF518A, ZNF521, ZNF544, ZNF549, ZNF558, ZNF589, ZNF638, ZNF652, ZNF654, ZNF655, ZNF696, ZNF709, ZNF713, ZNF84, ZNF841, ZNF891, ZNHIT2, ZNRF1, ZRANB1, ZSWIM6, ZXDC

Column: 41467_2026_75751_MOESM3_ESM.xlsx-RG-G2M-Gene
Genes (1380): AAK1, AASS, ABCA1, ABCA5, ABCB6, ABCD2, ABHD17C, ABHD2, ABHD3, ABHD4, ABI1, ACBD5, ACBD6, ACER3, ACKR3, ACOT7, ACSBG1, ACSL3, ACSS1, ACSS3, ACTB, ACTG1, ACTN4, ACTR3B, ACVR1, ADAM22, ADAMTS3, ADAMTSL1, ADAR, ADCY1, ADCYAP1R1, ADD3, ADGRB1, ADGRL2, ADGRL3, ADGRV1, ADM, ADORA2B, ADRA2A, ADRB2, AEN, AFAP1, AFF1, AFG2A, AGA, AGRN, AGTPBP1, AGTRAP, AHCYL2, AHI1, AHNAK, AK5, AK9, AKAP11, AKAP7, AKR1B1, ALCAM, ALDH5A1, ALDH9A1, AMER2, AMH, AMMECR1, AMOT, AMPD2, ANGPTL1, ANK2, ANKFY1, ANKRD6, ANKRD9, ANKS1B, ANOS1, ANTXR1, ANXA2, ANXA5, AP1S1, AP2A2, APBA2, APBB2, APC2, APCDD1, APH1A, APLP1, APLP2, APMAP, APOE, APOLD1, APOO, APP, APPL1, AR, ARAP2, ARB2A, ARHGAP35, ARHGDIA, ARHGEF10, ARHGEF26, ARHGEF6, ARL2BP, ARL6IP5, ARL8A, ARLN, ARMC10, ARNT2, ARPIN, ARRDC4, ASCC1, ASTN1, ASXL3, ATL1, ATL3, ATP13A1, ATP13A4, ATP1A1, ATP1A2, ATP1A3, ATP1B2, ATP2B4, ATP5F1D, ATP5F1E, ATP6AP2, ATP6V0C, ATP6V0D1, ATP6V0E1, ATP6V1A, ATP8B3, ATP9A, ATRAID, ATXN1, AURKAIP1, B2M, B3GALNT1, B3GALT1, B3GAT2, B4GALNT1, B4GAT1, BAALC, BAHCC1, BAIAP2, BAX, BBC3, BBLN, BBS5, BCAM, BCAN, BCAP29, BCAP31, BCAT1, BCHE, BCL2, BCL7C, BEND4, BLCAP, BRD3OS, BRINP3, BSCL2, BST2, BTBD1, BTG1, BZW1, C11orf87, C11orf96, C14orf132, C1QTNF3, C1orf21, C1orf216, C2orf72, C3orf70, C5orf15, C6orf118, CA14, CA2, CA8, CAB39, CABIN1, CACNA2D1, CACNG4, CADM1, CADM2, CADM3, CADM4, CALD1, CALU, CAMK2N1, CAMKV, CANT1, CANX, CAPN1, CAPN2, CAPRIN1, CARMIL1, CASD1, CAST, CCDC148, CCDC34, CCDC47, CCDC7, CCDC80, CCDC88A, CCN1, CD24, CD276, CD63, CD81, CD82, CDC42EP4, CDH11, CDH12, CDH2, CDH20, CDH23, CDH8, CDK14, CDK19, CDK6, CDKN1A, CDON, CEBPZOS, CEP112, CEP19, CEP68, CERS2, CETN2, CFAP210, CFAP298, CFAP36, CHCHD1, CHCHD2, CHDH, CHIC2, CHL1, CHLSN, CHN1, CHP1, CHPF, CHST2, CHST3, CIB1, CLCN4, CLCN6, CLCN7, CLDN10, CLDND1, CLGN, CLIC1, CLIP2, CLN3, CLN5, CLU, CLVS2, CMBL, CMTM3, CMTR2, CNKSR2, CNN3, CNOT1, CNP, CNPY3, CNR1, CNRIP1, CNTN3, CNTNAP2, COBL, COG4, COL18A1, COL1A1, COL1A2, COL4A1, COL4A2, COL5A1, COL9A3, COPRS, COPS9, CORO7, COTL1, COX20, COX5B, CPE, CPEB2, CPLX2, CPNE2, CPQ, CPT1A, CPXM1, CRHR2, CRISPLD1, CROT, CSF1, CSGALNACT1, CSMD2, CSPG5, CSRP1, CST3, CSTF3, CTBP2, CTDSP1, CTNNA1, CTNNA2, CTSH, CTXN1, CUEDC1, CUTA, CXCL14, CXCR4, CXXC4, CYB5R3, CYBC1, CYFIP2, CYP51A1, CYYR1, DAB2IP, DACH1, DACT1, DAG1, DAP, DAPK1, DARS1, DBI, DBNDD2, DCAKD, DCBLD1, DCC, DCLK1, DCLK2, DCTN6, DDIT4, DDOST, DDR1, DDX60, DECR1, DEGS1, DENND11, DERA, DGKB, DGKH, DHCR24, DHFR, DHRS3, DHX57, DHX9, DIO2, DIXDC1, DLGAP1, DLX1, DLX2, DMRT3, DNAAF3, DNAI1, DNAJC1, DNAJC10, DNAJC13, DNAJC15, DNAJC24, DNAJC7, DNALI1, DNER, DOCK1, DOCK3, DOCK9, DPH3, DPP6, DPY19L1, DPYD, DRAXIN, DSEL, DST, DTNA, DUSP4, DYNC2H1, DYNC2I2, DYNC2LI1, DYNLL2, DYNLT1, E2F1, ECE1, ECHDC2, ECI1, EDNRB, EFCAB14, EFHC1, EFHD1, EFHD2, EGF, EGFR, EGLN2, EGR1, EGR2, EGR3, EHBP1, EIF4EBP1, EIF6, ELAPOR1, ELAVL2, ELFN1, ELN, ELOVL2, ELOVL5, EMC10, ENDOD1, ENHO, ENKUR, ENO1, ENOX1, ENTPD6, ENTREP1, EPB41L4A, EPHA3, EPHA4, EPHA6, EPHB2, EPHB3, EPHX1, EPS8, ERGIC3, ERLIN1, ESYT1, ETFB, ETV4, EVA1C, EVI5, EXT2, EYA2, F2R, F3, FAAH, FABP7, FADS1, FADS2, FAM107A, FAM107B, FAM110A, FAM120A, FAM120AOS, FAM120C, FAM162A, FAM168A, FAM181A, FAM181B, FAM199X, FANCC, FAS, FASN, FAT1, FAT3, FAT4, FBLN5, FBLN7, FBN2, FBXO3, FBXO36, FDPS, FDXR, FER, FEZ1, FEZF1, FEZF2, FGF13, FGF2, FGFBP3, FGFR1, FGFR3, FIBP, FJX1, FLNC, FLRT1, FLRT2, FN1, FNBP1, FNDC3B, FNIP2, FOXO1, FOXP4, FREM2, FRMD5, FRMPD3, FRZB, FUCA2, FUS, FUT9, FYN, FZD1, FZD6, G6PD, GABRB1, GABRB2, GADD45G, GALNT17, GAMT, GAP43, GAS7, GATM, GBA1, GCDH, GCNT2, GDE1, GDI1, GET1, GET3, GFAP, GFRA1, GINS2, GINS4, GIPC1, GJA1, GLDC, GLI2, GLIPR2, GLIS3, GLUD1, GNAO1, GNB2, GNG2, GNG4, GOLM1, GOLM2, GPAA1, GPC1, GPC4, GPHN, GPI, GPM6B, GPR156, GPR39, GPRC5B, GPX3, GRAMD1B, GRIA1, GRIA2, GRIK3, GRIP2, GSR, GSX2, GTF2A1, GTF3C4, GUSB, H1-0, H1-1, HABP4, HACD2, HACD3, HAP1, HAPLN1, HECTD2, HEPACAM, HERC2, HERC5, HERPUD1, HES5, HES6, HEXB, HEY2, HHIP, HIP1, HK2, HMGCR, HMGCS1, HMGN4, HMMR, HOMER3, HOPX, HS2ST1, HS6ST1, HS6ST2, HSD17B10, HSD17B11, HSDL2, HSP90AA1, HSPA13, HSPA2, HSPA4L, HSPA8, HSPB6, HSPD1, HSPE1, HSPH1, HYDIN, ICA1L, ID1, IDH1, IDI1, IDS, IFI27L1, IFI44L, IFNAR1, IFT122, IFT22, IFT57, IFT81, IGFBP2, IGFBP5, IGSF11, IGSF3, IL13RA2, ILDR2, ILK, INKA2, INSIG1, INSIG2, INSM1, INSYN1, INTS6, IPO5, IQSEC1, IRAK1BP1, IRF2BP2, IRF3, ISLR2, ITGA7, ITGB8, ITM2C, ITPK1, ITPR2, JAG1, JAK1, JAK2, JAM3, JUN, JUNB, JUP, KAT2B, KCNA2, KCNE4, KCNG1, KCNH1, KCNIP1, KCNN3, KCNQ2, KHDRBS3, KIAA1549L, KIF1C, KIF21A, KIF26B, KIF3A, KIF3B, KIF5A, KLHDC8A, KLHL14, KLHL4, KLHL5, KSR1, LAMC1, LAMP1, LBH, LCLAT1, LDLRAD4, LEMD1, LHFPL3, LHFPL6, LHPP, LHX2, LIG1, LIMD2, LIN7A, LINGO1, LIX1, LMBRD1, LMNA, LMO2, LMO3, LMO4, LMOD1, LNPEP, LNPK, LOX, LPAR1, LPAR4, LPIN2, LPL, LRAT, LRATD1, LRGUK, LRIG3, LRP1, LRP1B, LRRC10B, LRRC17, LRRC8D, LRRN1, LRRN3, LRRTM2, LRRTM3, LRTOMT, LSAMP, LTBP4, LYPD1, LZTFL1, MACROD1, MACROH2A1, MAD2L2, MAF, MAGED1, MAGI3, MAGT1, MAML2, MAMLD1, MAN1A1, MANEA, MANEAL, MANF, MAOB, MAP1A, MAP2, MAP2K6, MAP6, MAPK1, MAPK10, MAPK4, MAPK8IP1, MARCHF5, MARK1, MARVELD1, MAT2B, MB21D2, MCC, MCL1, MCM4, MCM6, MCM7, MCMBP, MCRIP1, MCRS1, MCUB, MDFI, MDK, MEGF8, MERTK, MEST, METRN, MFAP2, MFGE8, MGAT4A, MGAT4C, MGAT5, MGAT5B, MGLL, MGST1, MGST3, MICOS10, MIF, MLC1, MLEC, MLF1, MMAB, MMD2, MMP14, MMP15, MMP2, MN1, MORN2, MOXD1, MPC1, MPPED2, MROH1, MSI2, MSMO1, MT-CYB, MT-ND1, MT-ND2, MT-ND3, MT2A, MT3, MTARC2, MTCH1, MTM1, MTSS1, MVB12B, MXI1, MYBL1, MYBL2, MYL6, MYORG, NAA60, NAGA, NAP1L3, NCALD, NCAM2, NCEH1, NDN, NDUFA5, NDUFAF8, NDUFC2, NEDD4, NEDD9, NEGR1, NEK10, NEK6, NELFE, NEO1, NES, NETO2, NFIX, NFKBIZ, NHP2, NIBAN1, NICN1, NID1, NIM1K, NIN, NIPAL3, NKAIN4, NKIRAS2, NLGN3, NLGN4X, NMRAL1, NNAT, NOG, NOL4, NOL7, NPAS2, NPAS3, NPC1, NPC2, NPHP1, NPY, NQO1, NR2F1, NR2F2, NR3C1, NR4A2, NRCAM, NRGN, NRP1, NRP2, NRXN1, NRXN2, NRXN3, NSG1, NSG2, NTM, NTN4, NTNG1, NTNG2, NTRK2, NUAK1, NUDT16, NUDT3, NUDT7, NUF2, NUP93, OBSL1, OGDH, OLFM1, OLFM2, ORMDL2, OSBPL6, OSBPL8, OSBPL9, OTOF, OXCT1, P3H1, PACS2, PACSIN2, PAK4, PALM2AKAP2, PAM, PAQR8, PARD3B, PAWR, PAXX, PCDH1, PCDH10, PCDH11X, PCDH17, PCDH9, PCDHA2, PCDHA4, PCDHGA8, PCDHGB6, PCDHGC3, PCNX2, PCSK1N, PCSK6, PCYT1B, PCYT2, PDE1A, PDE1C, PDE3A, PDE4D, PDGFC, PDGFD, PDGFRA, PDIA6, PDK1, PDLIM3, PDPN, PDZRN3, PEA15, PEAK1, PEDS1, PEG10, PEPD, PFN2, PGD, PGRMC1, PHKB, PHLDA1, PHLDA3, PHLDB2, PHPT1, PHYHIPL, PID1, PIGQ, PIGT, PIGX, PIK3R1, PIK3R3, PIM2, PIPOX, PIR, PITPNC1, PJA1, PKIG, PLAAT1, PLAAT3, PLD3, PLEC, PLEKHB1, PLOD2, PLPP3, PLPPR2, PLPPR4, PLTP, PLXDC2, PLXNB2, PLXNC1, PLXND1, PMP2, PMP22, PMVK, PNMA1, PNMA2, PODXL2, POFUT1, POLD2, POLDIP3, PON2, POR, PPDPF, PPIP5K2, PPM1B, PPM1E, PPM1L, PPP1CC, PPP1R17, PPP2CB, PPP2R2B, PPP3CA, PPP4R1, PRAG1, PRCP, PRDX2, PREP, PRKAR2A, PRKCA, PRKD3, PRKDC, PRMT2, PRMT5, PROM1, PROX1, PRP4K, PRRC2C, PRSS23, PSAP, PSD, PSENEN, PSMC3IP, PSPH, PTCH1, PTCHD1, PTCHD4, PTGR3, PTN, PTPN13, PTPN14, PTPN21, PTPRA, PTPRD, PTPRF, PTPRN2, PTPRO, PTPRZ1, PTX3, PXDC1, PXYLP1, PYURF, QKI, QTMAN, RAB11A, RAB13, RAB18, RAB31, RAB3IP, RAB8B, RABGAP1L, RAD51, RALGAPA2, RAMP1, RASA3, RASL11B, RBM23, REC8, REEP2, RELL1, RER1, RETREG2, RFC1, RFC2, RFTN1, RFX4, RGMA, RGMB, RGS6, RGS8, RHBDD2, RHOC, RHOJ, RHPN2, RIMKLA, RNF141, RNF150, RNF182, RNF213, RO60, ROBO1, ROBO2, ROR1, RORA, RRAGD, RRBP1, RSPH9, RSU1, RTL8A, RTL8C, RUFY3, RXRA, S100B, SACS, SAE1, SALL2, SAMD4B, SAMD8, SAP30L, SARAF, SASH1, SATB1, SATB2, SBF2, SC5D, SCAMP1, SCAMP4, SCARB2, SCD, SCD5, SCG3, SCN1A, SCN3A, SCN4B, SCN9A, SCP2, SCUBE1, SDC3, SDK1, SDK2, SEC11A, SEC11C, SEC61A1, SEC61A2, SEL1L3, SELENOW, SEMA3F, SEMA4B, SEMA5A, SEMA6A, SEMA6D, SEPTIN2, SERF2, SERINC5, SERTAD1, SF3B3, SF3B4, SFPQ, SFRP2, SGCD, SGCE, SGCG, SGIP1, SH3GL1, SH3GLB2, SH3RF3, SHISA2, SHISA6, SHROOM2, SHTN1, SIAE, SIPA1L1, SIPA1L2, SIPA1L3, SIRAL2, SIRT2, SIVA1, SIX5, SKI, SLC12A2, SLC15A2, SLC16A14, SLC1A3, SLC1A4, SLC25A48, SLC27A3, SLC2A1, SLC2A13, SLC35B4, SLC35D2, SLC35F1, SLC38A10, SLC39A11, SLC39A6, SLC43A2, SLC44A2, SLC44A5, SLC48A1, SLC4A4, SLC6A11, SLC8A1, SLF1, SLF2, SLIT1, SLITRK1, SLITRK2, SLITRK3, SLITRK5, SMARCD3, SMDT1, SMIM29, SMOC1, SMS, SNAP25, SNAPC1, SNCAIP, SNF8, SNTG1, SNTG2, SNX17, SORCS1, SORCS3, SORL1, SOWAHC, SOX1, SOX2, SOX21, SOX3, SP8, SPAG16, SPARC, SPART, SPATA18, SPATA33, SPATA6, SPATS2L, SPECC1, SPNS1, SPOCK2, SPPL2A, SPRY1, SPRY2, SPRY4, SPSB4, SPTBN1, SPTBN2, SPTLC2, SPTSSA, SRD5A3, SREBF2, SRFBP1, SRI, SRM, SRR, SRSF8, SSR1, SSX2IP, ST3GAL1, ST6GALNAC5, ST8SIA1, ST8SIA5, STARD3NL, STARD4, STARD7, STAT3, STK26, STK36, STK38L, STK39, STMN3, STMP1, STOM, STOX1, STPG3, STX12, STX16, STXBP6, SUGT1, SURF4, SUSD6, SV2A, SYNE3, SYP, SYT1, SYT13, SYT4, TAC3, TACC2, TAF1B, TAFA2, TAGLN2, TBC1D1, TBR1, TCEAL3, TCEAL4, TCEAL5, TCF12, TCF4, TCTA, TCTN1, TCTN2, TEAD1, TECR, TENM3, TEX261, TEX9, TFPI, TFRC, TGFB2, THAP10, THSD1, THSD4, TIMP1, TIMP2, TIMP3, TJP1, TLE2, TLE4, TLN1, TM7SF3, TMBIM4, TMED10, TMED7, TMEM106A, TMEM107, TMEM108, TMEM109, TMEM123, TMEM127, TMEM129, TMEM132D, TMEM14C, TMEM158, TMEM163, TMEM167A, TMEM169, TMEM178A, TMEM181, TMEM185A, TMEM231, TMEM38B, TMEM65, TMEM97, TMEM9B, TMOD2, TMTC4, TMX4, TNC, TNFRSF10B, TNFRSF10D, TNFRSF21, TNFSF12, TNFSF9, TNIK, TNRC18, TNS3, TOLLIP, TOPBP1, TP53BP1, TPM2, TPP1, TRAF3IP2, TRAM2, TRAPPC3, TRIB2, TRIL, TRIM22, TRIP6, TRMT1, TRMT112, TRMT1L, TRPC3, TRPS1, TSC2, TSC22D4, TSPAN11, TSPAN14, TSPAN17, TSPAN18, TSPAN3, TSPAN31, TSPAN6, TTYH1, TTYH3, TUBA1C, TUBB2A, TULP4, TUSC3, TXNDC17, TXNRD1, UBAP2L, UBASH3B, UBE2E2, UBE2QL1, UBE4A, UBL3, UBXN11, ULK4, UNC5A, UQCRQ, UROD, USB1, USP49, USP6NL, UTRN, VASP, VAT1L, VCAM1, VCAN, VCL, VEPH1, VHL, VLDLR, VMA21, VOPP1, VPS13C, VPS37B, VPS41, VWA5A, WASF3, WASL, WDR35, WFDC2, WNT7A, WSCD1, WWC3, WWOX, XPNPEP1, XRCC5, XYLT1, YBX3, YIF1B, ZBTB38, ZBTB7C, ZC3H12C, ZC3HAV1, ZCCHC14, ZCCHC24, ZDHHC13, ZDHHC21, ZDHHC9, ZEB2, ZFP3, ZFP36L2, ZHX2, ZMAT3, ZMYND10, ZMYND8, ZNF106, ZNF175, ZNF229, ZNF385D, ZNF521, ZNF558, ZNF609, ZNF618, ZNF850
